Source: Rummagene, which extracts columns of genes from supplementary tables. Genes are given as human symbols even where the study used another organism, and not in the table's order.

Genes (12): HMGCR USF1 SPP1 LCAT GAPDH ACP5 BMP2 MMP9 FASN SREBF2 CTSK OSTF1
Column: mmc1.docx-0-Primers

Paper: PMC12835422
